Paper: PMC11294446
Gene lists read by software from the paper's tables and supplementary files (Rummagene). Names were converted to human gene symbols, whatever the organism studied; row order is not kept.

Column: 44318_2024_137_MOESM2_ESM.xlsx-Sheet1-Comparison_Gene_Set
Genes (40): ANXA8L1, BHLHE23, C22orf15, C2CD4B, CCDC85B, CDC42EP5, CEBPA, CEBPD, CENPX, COX6B2, DPM3, ECSCR, EIF3CL, FAM219B, FAM32A, GJD3, GRIFIN, GTF2H2, H3C1, HES2, HGH1, KISS1R, LIPT2, MAGEB17, METRN, MRTO4, NME3, NPB, PHLDA2, PPP1R37, PRAMEF5, PTGER1, RBMY1E, SCT, SSU72L6, TMA7, TTC34, TUSC1, UCN, UTF1
